Paper: PMC9702823
Gene lists read by software from the paper's tables and supplementary files (Rummagene). Names were converted to human gene symbols, whatever the organism studied; row order is not kept.

Column: Table_4.xlsx-Supplementary_Table_S4-Unnamed_5
Caption: Click here for additional data file
Genes (10): ADCY5, ADCY8, ADCY4, ADCY6, ASAH1, ADCY7, ADCY3, ADCY9, ADCY2, ADCY1

Column: Table_6.xlsx-Supplementary_Table_6_2-Unnamed_13; Table_5.xlsx-Supplementary_Table_S5-Unnamed_14
Caption: Click here for additional data file
Genes (9): ADCY1, ADCY5, ADCY8, ADCY3, ADCY6, ADCY7, ADCY4, ADCY2, ADCY9
